Paper: PMC9650394
Gene lists read by software from the paper's tables and supplementary files (Rummagene). Names were converted to human gene symbols, whatever the organism studied; row order is not kept.

Column: Table_4.xlsx-ELX_UpstreamRegulators-Supplemental_Table_4b_Upstream_regulators_identified_n_244_for_381_genes_dysregulated_in_the_placenta_relative_to_echolucency
Caption: IPA upstream regulator analysis was performed, identifying 131 significant upstream regulators (p-value < 0.05) (**Supplementary Table 4a**)  Click here for additional data file
Genes (209): AATF, ACSS1, ADAM10, ADGRE2, AGPS, ALX1, AP4E1, APBA2, APOA1, APOE, AR, ARF3, ARRB1, ATE1, ATP7A, ATXN1, AURKB, AZGP1, BACE1, BACE2, BAHD1, BAZ1A, BCAT1, BIN1, BMI1, BMP7, CALHM1, CAV1, CBLL1, CCN5, CD33, CDC14A, CDC42BPB, CDK5, CDK7, CLN5, CMTM8, CNTN1, CRB2, CREBBP, CRP, CSNK2A2, CST3, CST5, CTBP1, CXCL12, DAB2IP, DAP3, DLX1, DNMT1, DUOXA1, DVL1, E2F3, ECE1, EIF4A3, ENTPD7, EPAS1, EPCAM, ESR1, ESR2, ETV5, EXOC8, F11R, F7, FGFR2, FOXF1, FOXO3, FURIN, FZD7, GAB2, GGA1, GLI1, GPER1, GTF2E1, GTF2F1, GTF2F2, GTF2H1, GTF3A, HBEGF, HBP1, HDAC6, HIF1A, HM13, HNRNPA2B1, HOXD13, HRAS, HSF1, IDH1, IDH2, IFITM1, IGFBP4, IKZF1, IL33, IQSEC1, ISLR, ITM2B, ITM2C, KLC1, KLF8, KLHL3, KLK6, KRAS, LEPR, LGALS3, MAD2L2, MAPK1, MAPK14, MAPK8IP3, MECP2, MMP2, MMP9, MPO, MSI2, MTHFR, MUC1, MYB, MYO6, NANOG, NAT8, NCOR1, NHERF2, NPM1, NR0B2, NR1H3, NR2F2, NSD2, NSRP1, NSUN6, NTN1, NUPR1, OGA, PAK4, PDE4A, PDLIM2, PHLDA1, PICALM, PKNOX2, PLAUR, PLD2, PNKP, PNN, PODXL, PPARG, PRKCE, PRNP, PSMD10, PTGES, PTPN3, PTPRR, RAD51AP1, RBBP9, RICTOR, RILP, RNGTT, ROCK2, RPL39, RPLP2, RTN1, RTN2, RTN3, RTN4, RUNX2, SBDS, SDCBP, SERPINE1, SGMS1, SGPP2, SKP2, SLC11A2, SLC1A5, SLC29A1, SLC9A6, SND1, SNRNP70, SNRPA, SORL1, SOX11, SOX4, SP1, SP3, SPDEF, SREBF1, SRF, SRRM4, STIM1, SYVN1, TAB2, TCF4, TGFB1, TGFB2, TNK1, TP53, TREM1, TRIM37, TRIM41, TRPC4AP, TSPYL5, UBA2, UBE2E3, UHRF1, VDR, WASF3, YBX1, ZEB1, ZFP57, ZIC5, ZNF217, ZNF335, ZSCAN1

Column: Table_4.xlsx-VLM_UpstreamRegulators-Supplemental_Table_4c_Upstream_regulators_identified_n_52_for_34_genes_dysregulated_in_the_placenta_relative_to_ventriculomegaly
Caption: IPA upstream regulator analysis was performed, identifying 131 significant upstream regulators (p-value < 0.05) (**Supplementary Table 4a**)  Click here for additional data file
Genes (44): A2M, ANXA1, APC, CDK5, EPHA2, ERBB3, ETS2, FOXO4, FZD4, GABPA, GABPB1, GRN, HDAC8, HSD11B1, HSF1, IL32, ITGAL, KMT5B, LCK, LEF1, LLGL2, MRTFA, MRTFB, MTA1, NAMPT, NFYC, NMNAT1, NR3C1, NR3C2, NSUN6, PPP5C, PRDM4, RHOH, RICTOR, ROR1, SFN, STAT2, SUZ12, TENM1, TRIM37, UBE2I, UPF1, ZBED6, ZBTB48

Column: Table_1.XLSX-SAFARI_Overlap-Supplemental_Table_1e_Differentially_expressed_SAFARI_autism_spectrum_disorder_genes_n_63_in_association_with_white_matter_damage_n_659; Table_1.XLSX-SAFARI_Overlap-Unnamed_5
Caption: genes, 242 (99%) showed increased expression and two showed decreased expression (Figure 2 and **Supplementary Table 1a**)  Click here for additional data file
Genes (63): ADNP, AKAP9, ASH1L, ATP1A1, ATP2B1, ATRX, BAIAP2L1, BAZ2B, BRCA2, CDC42BPB, CDK19, CHD2, CPZ, CYFIP1, DIXDC1, DST, EFR3A, EP400, EXOC6B, FRG1, GNAI1, GNAS, HERC2, HLA-A, INTS6, JMJD1C, KCNMA1, LAMB1, MBD1, MNT, MRTFB, MYO9B, MYT1L, NR2F1, PAFAH1B2, PBX1, PCM1, PHF3, PHIP, PPM1D, PRKCA, PTBP2, PTPN11, PTPRB, RALA, RSRC1, SASH1, SETD2, SF3B1, SKI, SMAD4, SMC3, SOD1, SRRM2, STAG1, SYNGAP1, TAOK1, TRIO, USP9X, WDFY3, XPC, ZFYVE26, ZNF462
